Paper: PMC2887434
Source: Rummagene, which extracts columns of genes from supplementary tables. Genes are given as human symbols even where the study used another organism, and not in the table's order.

Column: 1743-422X-7-107.nxml--Human_protein_Abbr
Caption: As shown in Tables 1, 2 and **3**  Different expression of proteins between H-PRRSV and N-PRRSV (N96/H96, H168/H168) inoculated lungs identified by MALDI-TOF or MALDI-TOF/TOFLMNAHSPB1STIP1LAP3EZRAP3S2SOD1TAGLNKIAA1468GPD1LVIMANXA2RPLP0FABP5FUT1PKP1HBA2
Genes (17): ANXA2 AP3S2 EZR FABP5 FUT1 GPD1L HBA2 HSPB1 LAP3 LMNA PKP1 RELCH RPLP0 SOD1 STIP1 TAGLN VIM
